Paper: PMC11481226 (part 2 of 2)
Source: Rummagene, which extracts columns of genes from supplementary tables. Genes are given as human symbols even where the study used another organism, and not in the table's order.

Column: ADVS-11-2309588-s004.xlsx-Table_S5-geneSymbol
Genes (1799): MYEOV, PITRM1, ASPSCR1, RAB15, PCSK4, DVL3, SFI1, PRIM1, NARF, MUTYH, CEP120, FNDC4, NUP54, RAD51D, MLXIP, HSH2D, LAS1L, CCDC159, FBXL6, ARHGEF16, SMOX, TTC8, UROD, TM7SF2, TTC31, CNOT3, HNRNPH3, NGDN, ABCC3, EXOC3, CMTM4, SNAPC4, LARGE2, DGCR8, B4GALNT4, TIMCC, CCHCR1, RNF126, NCAPG2, MAEA, RANGRF, COMMD7, E2F4, MICALL2, GIT1, GPS1, WDR24, CASP2, CENPX, CRIP1, ARAP1, MDGA1, RBM6, PGGHG, ZMIZ2, TERF2, WDR55, PIAS3, SPATA20, CFAP410, TXNRD2, RMP64, NCAPD2, MRPL52, MINK1, SCHIP1, ASL, ERLIN2, SEC14L2, CXCL3, ARHGEF1, SLC38A7, BIRC5, RRAS, AACS, CAD, SF3A2, MCM3AP, FKRP, DDX51, SRSF7, SIGMAR1, TPT1, MBD6, ATP13A3, PTPN21, SNX27, CDCA3, GLB1L3, PFAS, DPAGT1, SOCS2, AP1G2, SNX14, ALG5, LDLRAP1, QRICH1, DCAF13, MFN2, CYP4V2, GGNBP2, CAMK2B, AP2M1, ITGA3, MED23, HERPUD2, CLUH, LGALS9, ABHD14A-ACY1, SCRIB, PSME1, PLSCR3, SREBF1, BTBD3, DDIT4, MGAT4B, KLK4, ALG1, COMMD4, RBM25, SF3B1, UAP1L1, MTG1, CIT, ILF2, TSEN54, LMLN, RAB34, OTUB1, EIF3I, NF2, MFSD8, LYPLA2, ZCCHC18, TBCD, TMEM91, EFTUD2, ZDHHC6, MRNIP, SLC2A6, GDAP1, IFI16, RIOK1, PRKRA, DEF8, ESRP2, ACVR2B, DDX24, DUS3L, PDE4A, MAPKBP1, DLG4, USP14, RAB11FIP1, AREL1, CORO1A, MTUS1, DGCR2, SLC25A1, GMPR2, GFUS, AKNA, FAAH, ARRDC1, MTA1, ARHGAP32, CPNE1, EZH2, PSMB9, TCF3, VCF2, SMC3, EIF2B5, LARP1, SNX22, SEMA3B, TMEM191C, RGP1, CDC37, ABCB6, TMEM147, SNX15, GRIP2, AKT1, PSD4, HNRNPC, VPS13D, SH3BP2, AKR1B1, CFAP69, VPS51, MAT2A, POLD1, DDX23, NCAPD3, RCCD1, TNFRSF25, NUP62, PRKAG1, PIGQ, RAD9A, NR2C1, VPS28, SPECC1L, WWP2, HDAC7, GORAB, PPM1M, CC2D1B, ZNF300, CNPPD1, RNASEK, WDR45, GALE, SAMHD1, RNH1, BTN3A3, DHRS1, BAP1, SHFL, CPSF1, TMEM80, RAB4B, LYRM9, WHR1, MAGEA11, NUP160, AHI1, GSDMB, EDC4, RAD50, CCDC88B, PPP2R3B, RELT, UCK1, LTA4H, TUBGCP6, RANBP1, PSMC2, TKFC, FSAF1, LLGL1, ZNF7, NCKIPSD, ASPM, DIMT1, MYLK, KLHDC2, EML3, ACY1, SH3TC1, MAP4K2, ZNF517, RASSF4, PHF19, ATR, AKAP8L, F11R, AARS1, MED12, L3MBTL2, FTSJ1, DENND6B, EME1, RUSC1, DMPK, PSMD13, NPR2, MDK, U2AF1L4, MROH1, ABCA7, APEX1, PCYT1A, BOC, GMPPB, LARP7, KLHL35, CALM3, DENND5A, ADARB1, DCAF7, CLTCL1, ARHGEF40, ADM, SUGP2, TOPBP1, PPM1F, DNAJC19, EEF1D, DENND4C, RPS16, SLC26A6, CNTRL, YBX2, CDK20, E4F1, CCDC24, CLK3, DHRS2, USP16, CSRP1, GCDH, SPAG4, PARN, ARHGAP21, CCDC90B, MCM7, CSNK1D, PICK1, UBXN6, SGTA, USP20, RHBDF1, PRR14, MPPE1, IFT172, SRA1, MIF4GD, ZNF692, RRP12, TAMM41, BMAL1, POLM, HMGN1, POLR1C, AXIN1, MICAL1, CUL9, USP21, ETV4, ALS2CL, ADGRB2, TRMT2B, ZBTB17, PACS2, AKR1C2, TAF1C, UNC45A, HIP1R, CIMAP3, GNB2, SLC22A5, RETREG1, SLC33A2, KNDC1, TECR, MIER1, COPS5, CACNB3, DRC3, CFB, GBP3, APBA3, PCBP4, CACNB4, RIOK3, CUEDC1, PCSK7, ZDHHC11B, CHTOP, NICN1, TEPSIN, MPDZ, CHKB, NOP53, MXRA8, TRIM41, TMEM94, FOXRED1, SNRNP48, TAF1, DCXR, SNCB, ESYT3, SPEG, SGK1, PDCD6, HEY1, ACD, COPB2, LMF2, DNAH5, GTF2H4, MYO9B, MICU2, EGLN2, LRRC51, CDIPT, ARHGAP27, DRC4, MTA2, CACTIN, LFNG, CENPT, ZSWIM7, NDUFA11, CERS2, MCOLN1, TNK1, CDK18, NUDT8, WHRN, STX18, NADSYN1, GCC2, ABHD11, CHRNB1, MMS22L, CEP95, ZCRB1, ZGPAT, RGS11, AFTPH, CDK10, ACAD11, TNS2, ACADVL, NELFE, NACA, ARL8A, HAUS5, ALAD, PRPF39, FAM133B, NARS1, RBPJ, ARGLU1, LRWD1, DSN1, ATRIP, MFSD2A, SEPTIN4, NISCH, IDH3A, EXOSC8, ATP5MC1, NPRL2, PNCK, PPP1R12C, ZBED11, PLXNB3, RNASEH2A, HCFC1R1, ZDHHC13, STUB1, NOC3L, ENOSF1, CCDC14, CDK16, CREB3L4, EIF1, MRPL28, RASSF7, ELMO2, HMBS, ANKRD54, FAR2, DRG2, ATG4D, NELFCD, DDX1, CBARP, SUN1, SETD5, DNAJB2, BRF1, BRAT1, STING1, SHMT2, RAB3IP, DGAT1, SMYD2, KMT5C, EMD, SCARB1, ORMDL1, PTPN6, B4GALNT3, ESPL1, AP5Z1, KRIT1, DCTN1, ZNF333, ENTREP1, HELZ2, NPHP3, ETFDH, FAHD2B, PFKM, DCAF15, CUL4B, MLX, OSGEPL1, TUBA4A, USP5, XPO1, ZFYVE19, NEK9, COQ10A, WDR90, CARMIL3, MCRS1, MANSC1, MAP2K2, EIF3M, USP42, MAPK15, RNF215, SCRN2, CNKSR1, GTF3C2, DNAJC4, ZNF789, ATP13A1, KIZ, MYO7A, HPS4, TMEM259, IKBKB, TBL3, QKI, ZSWIM8, EIF2B4, AAAS, PPP4C, PHF8, MTO1, LIN37, CARD19, BPHL, GPAA1, CPNE2, PIH1D1, ACAA1, AP3B2, ELMOD3, MSTO1, USE1, AZIN2, CLCC1, MOGS, MPV17, PHF21A, MBD1, NAA40, LIMD2, DPH1, CENPI, METTL23, GSS, SLU7, RIPOR1, PABPN1, ZNF598, HDAC10, HNRNPH1, TRIP6, PPOX, GPATCH4, XPOT, ILF3, TMEM175, CDK11A, CXCL2, EFCAB14, ZFP62, DHX37, NAPRT, FAHD2A, SPRYD3, RPS6KB2, PWWP3A, EEF2KMT, CD151, ZNF655, GMIP, LRPPRC, MAP3K6, PIGO, NFKBIA, TMEM138, DDX47, PSMB8, YBX3, KRT80, SNRPA1, CYB5R1, MCAM, PSMD11, RAB26, NDUFS7, RBL2, KLF4, RND1, DHRS4L2, TMEM79, POLR3GL, DNAJB12, ALS2, PI4KA, MSH5, AKT2, RAD52, AMT, MITD1, BTN3A2, GNL3, ZNF10, DHX57, IRF3, POLR2J3, NEK8, RNF207, CARS1, PINK1, SRRM1, PLCD4, YKT6, DVL1, REX1BD, LSM7, SPACA6, L3MBTL1, HNRNPA2B1, PDZD7, SYNE3, STAT2, PRKAG2, CDC42SE1, PILRB, CCDC9B, DDIT3, ABCF3, SETDB1, CCS, TTC19, PRX, SLC25A25, ARF5, ARHGEF4, IARS1, FLNA, BBS1, TMEM222, TGFB1I1, TEFM, ENDOV, ABCB8, MED13L, QTRT1, ASXL1, TSEN2, DGKZ, CFAP298, MLXIPL, CSAG1, ATP13A2, LLGL2, DUSP22, OGT, LIMS2, MZF1, ABCC10, GTF3C1, EXOSC2, SUOX, ATP7B, HAUS7, MED1, ADSL, EXOSC10, PLEKHH2, MYBBP1A, POGZ, ANKRD52, PRICKLE3, EXOC7, HDAC1, TUBGCP2, NEURL4, GRK2, CRACR2B, AKIP1, CTSZ, CEP290, CLIC3, MED17, FLII, DBNL, DALRD3, NUDT22, RAB24, BRMS1, ENO2, MDP1, EPS8L2, MED25, HAGHL, EEIG1, KHDC4, NSD1, BACE1, CAPRIN2, ANKLE1, U2AF1, ISCU, IZUMO4, AAMP, RAB3GAP2, FAH, CTC1, BBS2, SCFD1, ARL6IP4, PSME2, SAT2, TSLIG3C, RABEPK, MIB2, TSPAN4, PIGA, CREB3, MAP3K12, NECAP2, HARS2, ACCS, RPP30, AGPS, TAFAZZIN, BHLHE40, HDLBP, RNASEH2B, WDR73, NONO, TRIM33, GDPD3, ST3GAL1, POMT1, RTF2, PAX6, ITGB1, UQCRC1, CRELD1, KDM5C, NUDT17, FAM219B, NUDT5, RNF123, LRP1, VEPH1, SLC35H1, THOP1, HACL2, RNPEPL1, TSPAN31, JAG1, SGSM3, HEXA, TIMM17B, FAM76B, DUS1L, PNPLA2, RASAL1, ITPRID2, DDX17, EFHC1, KDM6A, MYO15A, TTC12, GLYCTK, FGFR1, PSMC3IP, HADH, HAX1, PLEKHJ1, PDZD11, DDX5, FCGRT, PTBP2, MYH10, CACNA2D3, ZFP69B, TUBGCP4, MXD3, RPL13A, GPS2, ELP1, HSF1, RREB1, PIK3C2B, PLAGL1, DYNC1LI1, FLAD1, PPP2R2A, KDM1A, DENND4B, TPP2, ADA, PTCD3, NXF1, IFITM3, PML, RPGR, ATG16L1, KMT2B, PHB2, RPS6KL1, MACF1, RACK1, NMT1, SCLY, TEDC2, SUPT7L, SMARCB1, STRN4, MOCS2, TMEM59L, SDC3, TRABD, SPAG7, PPME1, DKC1, WDR46, DPF1, RSRP1, PPP1R35, GADD45B, UBXN11, STAMBP, DMTN, HECTD3, WDR13, CYTH2, QARS1, MTMR11, CCDC150, MAF1, PSMA1, LEMD3, ADD1, PFKL, RPS6KB1, SEC14L1, NFKB2, YIPF3, EIF4G3, RPRD1A, COPS6, ATG16L2, THOC1, IFRD2, KLK1, OAZ1, TSPAN17, PSMC4, TJP2, FAM241B, STARD3, SGSM2, DDX11, HINT1, BLTP2, CAMK1, KIF22, SMARCC2, ABCD4, CELSR2, PSMD4, INVS, CRIP2, RPL3, RHBDF2, PGAP2, NIF3L1, OBSL1, YIF1B, SLX4, PLK3, SIRT6, TMC6, PORCN, NCOR2, TUBG1, HSP90B1, OTUD5, TMEM184A, FGD3, SLC2A11, GTF2H2, GABARAPL1, IQCC, EIF3B, SNAP23, TRMT1, MKNK2, RP9, JTB, WDR74, SERAC1, SLC47A1, PIDD1, KRT15, CASP4, LRRC46, HGS, KCNH2, MOB2, IBTK, IRF9, TRMU, INTS11, MTM1, ANKS3, CRB3, CTPS1, VARS1, CREBZF, ZFAND1, MIIP, POP5, FBXO11, SIRT7, RMC1, RGS2, RALGDS, NR1H3, RPS15, TMEM234, TAF5, DDX19A, GSAP, TRIP10, CAMKK1, SLC25A45, RPL10, LRP8, USP2, ATP6V0B, LAMB2, JMJD8, MTHFD2, ETFA, PEX1, IDH3B, ELP5, MARCHF6, TINAGL1, RBM5, ZNF3, TAF1D, PPIE, HRAS, C6orf136, CCDC57, METTL3, POMGNT1, CCDC78, CIRBP, PMM1, GCA, LARS1, KLK2, TMEM52, DNAJB11, NECAP1, CDCA2, FLT4, RPS24, DECR2, CD19, NBEAL2, STK40, MTHFR, UFD1, SREK1, ZNF76, LPCAT4, AIFM1, IFT140, CHCHD5, CIAO3, SLC27A1, CC2D1A, RPAP1, NUDT6, ZNF446, GAK, BAX, ECI2, CHPF, DAPK1, TMEM150A, TJAP1, XBP1, ERCC5, USP11, SORBS3, YDJC, TCF25, RELL2, TTLL3, BCO2, BSDC1, PIGT, RARS2, NPEPL1, PTPN18, ING4, CSNK1G2, EML2, CXorf38, BCL3, APTX, GMPPA, CARS2, DHPS, NDUFA10, RBM45, MMAB, TRNAU1AP, RGL3, MKS1, ITGB1BP1, ORC2, ARMC10, NFKBID, AKAP8, IRF5, SPINT2, CCDC82, CCDC28B, HOOK2, BCS1L, ZMYND15, FLNB, TAF9B, CDCA5, ABCC5, PPP2R5D, ZSCAN25, PQBP1, UBE2V1, BCKDHA, NPC1, TIMM21, SLC7A6OS, SMARCD3, SNRPE, TTC5, SHKBP1, PTGES2, MTMR2, COL1A1, NT5DC2, UNC119, DUSP18, FUS, NEK5, ALDH16A1, NSMF, ILK, C2CD2L, PHIP, DDX27, MAU2, TMEM191B, BCAM, CD46, SULF2, SBF1, CELSR1, ABHD17A, RPL10A, OPLAH, COG4, NOTCH1, TMEM208, CWC15, CCAR2, CRAT, NAA10, CIITA, CC2D2A, GRB7, GRINA, TFR2, ADCY6, DLG1, FANCI, ZNF317, IL11RA, PTMA, BAIAP3, TNFRSF10B, TRAF4, SPMIP8, PRPF31, CNBP, SMAD4, RBCK1, STAB1, ACAD10, VPS16, PREX1, ACAD8, AMPD2, TSPYL2, RIPK1, CSK, NKTR, PHF12, PLPBP, SYMPK, ARFGEF2, BRD2, OFD1, STAT5B, P2RX4, RAF1, IDI1, NSUN5, DPP9, MAOA, MKRN1, SPAG5, SSX2IP, HSF4, TCOF1, ELF3, ALDH3B1, LIME1, VCP, C9orf72, CALCOCO1, WDR54, FCHSD1, GOLGA2, MTX1, PLEKHG4, ZC3H14, POLE3, TAF2, G3BP2, NDUFV1, RFNG, DENND2B, PSMB10, CTNND1, ENTPD8, ACTR1B, MLST8, BRIP1, MVD, RPAIN, NDRG2, B4GALNT1, RABGGTB, SLC1A3, ABTB1, FZR1, RNF214, TRAPPC2L, TCEAL4, PROSER3, VPS37A, STAT6, DNAJC11, SLC44A2, C1orf174, GRSF1, CLMN, NAA25, LRCH4, ZNF232, RPL18, ISYNA1, KRTCAP2, TFAP4, PNKD, MYD88, KLHDC4, FMNL1, SBNO2, MIDEAS, CLN3, MTCH1, MSL3, FBF1, LZTR1, SLC12A4, CTU2, CLK4, NUBP2, UBE2T, MOV10, MOSPD3, MCRIP2, ZNF266, CYP3A5, HEMK1, POLG, HMGN2, RBM39, POMZP3, XPNPEP1, TACO1, DDX3X, GGCX, NME3, HEMK2, TPM2, USF2, C1orf159, RNF220, PTCH1, ZFAND2B, GET4, HSPG2, TPCN1, AK2, SKIC2, GPT, EFCAB12, COG2, LRRC41, ALKBH2, MATR3, UBE2Q1, CDK5RAP3, DMKN, C8G, COP1, XRCC1, PPP1R16A, KANK1, CHCHD7, NOTUM, BMI1, SEPTIN5, HTRA2, RGL2, ACAD9, MX1, NT5C, MEGF6, MAP3K14, STMN1, VAMP1, SLCO1A2, PGAP3, ZDHHC5, PLXNB1, KAZN, BTN3A1, DXO, FIG4, FASTK, ABHD16A, TCAIM, SLC10A3, CFAP20, UBL5, PIP4P1, FDXR, LMNTD2, RPS7, ADCK5, DRC12, ZNF181, FAN1, MRPL2, SLC37A4, CCDC88A, P3H1, SNRPB, NDRG4, BECN1, ARSA, EFNA1, SCYL1, APBB3, SPOCD1, CLK1, AUP1, HNRNPA3, EIF4A1, IFT22, TRPT1, LTK, ZYX, HFE, CYP4F12, MYO18A, TIAL1, COMTD1, CENATAC, MMS19, MAGOHB, SDR39U1, RLIG1, TAF11, PRMT2, XAB2, SEC24C, HSD11B1L, CERS4, TNS3, CCNDBP1, EIF4A2, ERCC8, ECSIT, SLC2A3, ZFPL1, SFT2D1, NAGK, RAD54L2, CNTROB, INPP5J, IMPDH2, ELAC2, OSBPL2, MAN2C1, PABPC1, DDB2, BLTP1, WDR19, BAIAP2L2, CDK5RAP2, RPL31, THAP7, BSCL2, SNRNP25, NDUFS3, FCSK, ULK2, NOP16, SPSB3, DRAP1, CUL7, FAM111A, MAP7D1, TSPAN1, SLC29A1, THOC6, CAPN12, MEN1, PNKP, ADAMTS10, MAPK7, ADAM17, SZT2, TRPM4, SYNE4, CPLANE1, FADS3, ZNF248, TRIM2, REV1, MSL1, GGA3, PLEKHG5, CKB, PLD2, PHKG2, UVSSA, ARFRP1, HSPA9, NUMA1, FLOT1, TBC1D20, CTSA, DDX20, ACP6, ZNF383, KCNN4, TRMT13, ANKRD13D, VLDLR, SMPD4, RAD23A, EIF4G2, TMEM161A, TRAPPC6B, CARD8, CHMP1A, PNP, PRODH, GALT, TCEA2, LSR, LOC102724594, POMT2, WDR6, NCAPH2, S100A13, COL7A1, HEXD, DZIP3, PMPCA, USP54, SELENBP1, RAPGEF3, AQR, POLR2G, MAP2K1, BCKDK, ZFC3H1, BICD2, INPPL1, WDR62, PODXL, ABCA2, CHRD, NPM1, CUTA, COQ8B, TMEM116, VARS2, RRP8, NPHP1, OS9, DNMT1, HERC5, ATXN7L2, SLC4A11, TTLL6, SLC75A1, KIF12, ERBB3, RNF40, SRSF4, LDHD, KAT8, GSTZ1, FSCN2, RAB37, YARS1, PHF1, SSH3, PNPO, THADA, PLEKHA1, ACO2, FIBP, OXA1L, STAT3, ATAD3B, WDR91, CTSK, TAF6, EGFL8, CFAP70, FXYD1, CDK2, MRPL55, IL17RC, SSR2, PTGR2, NPHP4, UBXN4, PISD, HSD17B10, DOCK6, MARS1, HLA-DMA, SPHK1, PRC1, JMJD7-PLA2G4B, PTPRN, P4HB, PABPC4, PLPP5, TROAP, ARID1A, COL9A3, NDUFS2, STX4, IL17RB, CCDC157, CEP104, C21orf58, HMG20B, STX10, PTPRM, TNFSF13, NGLY1, SKP2, DPH7, CCDC136, SLC25A37, HLA-F, TSTD1, PCYT2, ZC3H11A, RSRC2, PLXNB2, ZSCAN2, NLRC5, PKN1, PRP4K, DPM2, KLC2, DDX39B, PDXDC1, RMND5B, FBXO27, PELP1, MUS81, LMNA, SLC4A2, COQ6, ROBO3, PRMT5, BRPF1, NTRK1, NRBP2, KCNAB2, CASKIN2, ARID5A, SRSF5, TMEM218, DNASE1, PLCD1, DNHD1, ARL16, HTT, RHOT2, DPP3, NIT1, ANAPC5, TMEM126B, KMT2C, ALDH3A1, CIAO1, CHD8, MRPS22, SRSF2, ANKZF1, GIGYF1, ALKBH6, FMR1, TOX4, BDH2, MMP11, ZCCHC8, TLE2, ERCC3, CDCA7, PBXIP1, CEP131, FBXW5, CLCN2, VRK1, COMMD3, VPS26C, DUS4L-BCAP29, UBXN1, BAZ2A, PREB, ITGA7, WBP1, B4GALT3, CYP1A1, SLC25A39, YJU2B, CTSF, SPATA7, TYMP, NR2C2, TONSL, NUP85, ZFYVE26, PTPRS, TRA2A, STARD9, ITSN2, FDX2, PHGDH, DGKA, ARHGDIA, RETREG2, PFDN5, CFAP119, INO80E, MROH6, ZWINT, CFAP92, ANKRD13B, RNPC3, TRIM28, GORASP1, TPM1, CSTPP1, FAM50A, LRRC57, PRPF40B, ADAR, PHYHD1, FHIP2B, EWSR1, CATSPER2, ARAP3, PTK7, RBM8A, ATXN2L, RNF213, DNAJC2, GBA1, GNPTG, ZNF653, SIRT5, F12, MARK2, CXXC1, PPIL2, FRMD5, EHMT2, SPIN3, NT5C3B, CEP63, HARS1, C8orf58, CTNNB1, TMEM8B, PNISR, IPO4, TAB3, PPP1CA, CDC40, GUK1, PHPT1, KDM3A, SH2D3A, NSMAF, SLC5A6, OGFOD2, PSRC1, OSBPL7, NECAB3, P2RX6, VPS52, ZDHHC4, RPL23, TANC1, P4HTM, ZMYM5, IFT122, EPHB6, IMP4, RMND1, NPEPPS, STARD3NL, RABL6, NAT9, MAN2A2, RPP21, SUN2, PER1, CRTC2, SHE, CPSF7, TRIM66, EFCAB7, C14orf93, NDUFAF7, VPS13B, KRI1, NOL11, TBK1, GTPBP2, LUC7L, TPP1, SLC2A4RG, STXBP2, RELA, CYB5D1, MAMDC4, MRPL20, MRRF, PLCE1, ATAT1, MT1X, SYVN1, TCTN1, LARP1B, RPS9, SMTN, EDEM3, CAPN2, ABCG1, ALPK1, RABGGTA, KLHL21, NT5C2, WDR11, IFT43, BET1L, SASS6, CUL2, NUCLEOLIN, RAB18, PLEKHG3, MAGIX, MPDU1, METTL25B, C1orf35, DPM1, CENPV, GGA2, FBXO9, HDAC3, SETD4, MOK, SEC16A, INTS3, DCTN2, NOP56, NOP2, PARP9, GBF1, NIT2, DDX55, ILKAP, DDX39A, TSNAXIP1, ACBD4, RNF44, NEIL1, GTPBP3, MAN2B1, TSC1, FKBP15, RCHY1, TBCE, STK16, ITGA2B, CCNL2, MAPK12, MAP3K7, MECR, NME4, GBP1, GATM, IFT27, FTSJ3, PITPNM1, SNX9, WDR81, EMC1, EXOSC9, TOP3B, TCIRG1, PHF7, IQCK, COQ8A, WAC, NOL8, CLCN7, MFN1, BUD23, PRAME, C1R, SPG7, METTL17, WDR83, UCKL1, HID1, PABIR3, NMRAL1, RHPN1, HDAC6, PAN2, TTC14, TMEM107, DHRS12, WDTC1, EME2, TSC2, AMZ2, GSTK1, AMDHD2, UBAP2, DDX41, ULK3, KATNB1, AP3D1, PAXX, CCNK, CYB5A, STOML2, TFG, RWDD2B, MAN1B1, GLA, NDEL1, FBXW10B, ABCG4, HSPD1

Column: ADVS-11-2309588-s004.xlsx-Table_S7-GeneID
Genes (347): EFHC1, SRSF2, DDB2, HMG20B, SLC5A6, CDK10, FANCI, POLG, WDR62, ARAP1, CHMP1A, DENND5A, FCHSD1, WDR73, TAF6, CIT, STARD3NL, ANKRD52, ULK3, MAP3K12, ZDHHC6, ACAA1, WDR55, ENO2, ITGA2B, MFSD8, GMPPA, EXOSC8, DRG2, LIMD2, NKTR, MAPKBP1, PQBP1, SCRN2, BAX, ARAP3, FAM133B, PDE4A, CPSF1, ARL16, ARGLU1, NEURL4, SLC38A7, CLK4, DRC4, RBL2, UBXN4, RAF1, GPS2, TAFAZZIN, TPCN1, WDR90, PLXNB1, NECAP1, DNAJC2, RPGR, THOP1, EIF2B5, FAHD2A, HDAC3, WDR6, ACADVL, HNRNPH1, PPIL2, COL1A1, ZSWIM8, MTA1, HTRA2, RAB15, MITD1, NAPRT, RHOT2, PGAP2, NPRL2, NUP85, SELENBP1, BTN3A3, C2CD2L, TSLIG3C, RBM25, HAGHL, THOC1, DHRS1, TAF1D, GLA, ELMOD3, LAS1L, EXOSC2, FAM219B, DALRD3, BAZ2A, KRIT1, RSRC2, SNX22, KDM5C, ARRDC1, IL17RB, MOV10, CDK5RAP2, STAT2, TANC1, PLEKHH2, PLEKHJ1, METTL17, HEXD, CXXC1, RP9, B4GALNT4, VAMP1, DGAT1, NIT2, HPS4, RBM6, HSF4, AACS, ABTB1, TSEN2, PNCK, RANGRF, RPAIN, DDX11, SKIC2, RAB26, TRPT1, CRELD1, SFI1, COQ10A, ORC2, PEX1, SPAG4, ZNF517, RFNG, CALCOCO1, CCDC82, DZIP3, ABHD17A, DDX39B, CDCA7, GBF1, NAA40, TCF25, HFE, DPAGT1, PLAGL1, GAK, TRMT13, GTPBP2, EZH2, NBEAL2, RABGGTA, PRPF40B, OSBPL7, MSH5, TRABD, PHF8, P3H1, PSRC1, ASPM, SPACA6, ABCC10, NDUFAF7, TERF2, QTRT1, FKBP15, CERT1, GGA3, MVD, PHKG2, MKS1, ADCY6, RAB4B, TSPYL2, SDR39U1, GGA2, P4HTM, CLCN7, AMPD2, TSC2, PAXX, VPS52, SETDB1, SRRM1, SUN1, SNRPE, KIF22, CFAP119, KHDC4, MAN2C1, COQ8B, IFT172, PABPC4, WDR91, CLK3, MSL3, TSEN54, U2AF1L4, MTG1, UBL5, MOK, PNISR, GTF2H4, FMR1, L3MBTL1, SPHK1, CAPRIN2, ZNF266, CUL4B, LLGL1, POMT1, PSMA1, PLD2, ARL6IP4, PABPN1, ZGPAT, POLM, TXNRD2, IFT140, ILF3, DXO, GCDH, EWSR1, MYO18A, BBS2, NCAPD3, TBC1D20, RBM45, FASTK, PSMB10, COL7A1, SUPT7L, PAN2, CCDC136, C9orf72, COQ6, TPP2, GALT, CPLANE1, MARCHF6, PORCN, THOC6, MED12, SLC12A4, MED23, PTPRS, KDM6A, MRPS22, RNF213, CDC42SE1, DUS1L, CCDC14, FLNB, CPSF7, NMRAL1, E2F4, TTC31, UCKL1, PIAS3, NRBP2, TTC19, RBM3, MUTYH, ATG16L1, PRAME, INPPL1, CSNK1D, ACAD8, KMT2B, IFT43, TMEM94, NR2C2, PRR14, SUGP2, TLE2, ABCD4, ATXN7L2, GIGYF1, NUDT6, SLC25A37, RBM39, RASSF4, NAGK, OTUB1, YBX3, TMEM259, CUL7, SLC35H1, WDR54, KRTCAP2, OBSL1, LPCAT4, WDR11, SCARB2, CPNE1, GSTK1, KCNAB2, SBF1, SMTN, SRSF7, OFD1, ZFPL1, SGSM3, TIMM21, COG4, NECAB3, SIRT7, POLR1C, SMARCD3, LMLN, CENPT, FLOT1, HDAC6, INTS3, ATG16L2, NHS, MICAL1, XPOT, U2AF1, NR2C1, TAF1C, LRRC51, PCSK7, KLHDC2, HGS, TJAP1, POMGNT1, FLAD1, CDK5RAP3, DDX55, MICALL2, MRNIP, NEK9, CREB3L4, ANKZF1, IL17RC, CIAO1, TRPM4, FCSK, OXA1L, NSUN5, MIB2, HNRNPH3, DGKA, SPATA20, NICN1, WDR45, CARD8, MCM3AP

Column: ADVS-11-2309588-s004.xlsx-Table_S7-geneSymbol
Genes (348): CPLANE1, GSTK1, WDR73, HTRA2, RASSF4, NIT2, ZDHHC6, LIMD2, SLC5A6, ZSWIM8, RBM6, KRIT1, SNX22, PABPN1, SMTN, B4GALNT4, VPS52, COL7A1, TTC19, HNRNPH1, PAXX, KLHDC2, IL17RB, CDCA7, CLK4, TAF1D, ABHD17A, NHS, GIGYF1, ATG16L2, MKS1, FASTK, LMLN, PRAME, TTC31, CIAO1, SUPT7L, FKBP15, DALRD3, SNRPE, MAPKBP1, CERT1, DDB2, IFT140, UCKL1, XPOT, SCRN2, ZFPL1, SPATA20, IFT172, NDUFAF7, SLC38A7, RAB15, RAF1, MRPS22, COQ10A, SELENBP1, OTUB1, PABPC4, MRNIP, ARAP3, PPIL2, CPNE1, PEX1, EXOSC8, ARGLU1, UBXN4, ZNF517, CLCN7, METTL17, C2CD2L, SPACA6, MOK, NMRAL1, ATG16L1, MCM3AP, RBM39, HNRNPH3, NKTR, GGA2, RSRC2, STARD3NL, EFHC1, WDR6, OFD1, HSF4, ABTB1, CPSF7, SUGP2, TRPM4, PHF8, MED12, FANCI, WDR62, GALT, LLGL1, PGAP2, ACAA1, SMARCD3, CXXC1, NR2C1, MIB2, TMEM94, E2F4, NR2C2, GTPBP2, HDAC6, PDE4A, CCDC136, HEXD, U2AF1L4, POLR1C, KRTCAP2, ITGA2B, NBEAL2, CPSF1, SBF1, FCHSD1, MED23, DHRS1, UBL5, PRPF40B, ANKRD52, MYO18A, GPS2, CUL7, PHKG2, BTN3A3, SKIC2, NSUN5, DGKA, GGA3, TAF6, DENND5A, ABCD4, COQ6, SFI1, IL17RC, ASPM, P3H1, ILF3, NUP85, RNF213, KCNAB2, TLE2, TSC2, CCDC82, HDAC3, NUDT6, PCSK7, LPCAT4, SRSF2, ADCY6, LRRC51, HPS4, PAN2, DPAGT1, ACAD8, CCDC14, RFNG, NCAPD3, TJAP1, THOC6, DRG2, ZNF266, KIF22, ENO2, MITD1, CALCOCO1, CARD8, NAA40, CDK10, FAM133B, TXNRD2, RHOT2, TBC1D20, MOV10, RABGGTA, SLC12A4, DZIP3, SDR39U1, EIF2B5, OBSL1, IFT43, BAX, POLG, NEK9, PLEKHJ1, STAT2, ORC2, PSMB10, TERF2, DDX39B, YBX3, MAP3K12, ELMOD3, TANC1, GMPPA, RBL2, TCF25, PSMA1, CDK5RAP2, RAB26, MICAL1, DRC4, L3MBTL1, MTA1, EXOSC2, NECAP1, DUS1L, GTF2H4, PTPRS, WDR11, ULK3, TMEM259, TSPYL2, GBF1, ARAP1, NPRL2, PLAGL1, SUN1, AMPD2, TAFAZZIN, RANGRF, P4HTM, FLOT1, CUL4B, FAM219B, ZGPAT, RPAIN, COG4, WDR91, DGAT1, CRELD1, MVD, NAPRT, POLM, TSEN54, FCSK, INTS3, PNCK, FAHD2A, ARRDC1, ABCC10, QTRT1, NEURL4, MAN2C1, CFAP119, SLC25A37, MUTYH, THOP1, HFE, LAS1L, GAK, PQBP1, MTG1, NECAB3, U2AF1, RBM45, CLK3, SRSF7, POMT1, PLEKHH2, VAMP1, C9orf72, DNAJC2, CAPRIN2, KDM5C, CHMP1A, OXA1L, TAF1C, SLC35H1, TRABD, DDX55, SGSM3, SCARB2, COQ8B, HGS, TSLIG3C, PORCN, KMT2B, NRBP2, CENPT, SRRM1, DXO, BBS2, MFSD8, WDR90, PIAS3, PRR14, SETDB1, OSBPL7, KHDC4, SPAG4, ANKZF1, ARL6IP4, MSL3, GCDH, KDM6A, EZH2, RP9, PSRC1, ATXN7L2, CDC42SE1, MARCHF6, WDR54, CIT, CSNK1D, DDX11, THOC1, PNISR, HMG20B, ACADVL, CREB3L4, TIMM21, SPHK1, POMGNT1, MSH5, FLNB, BAZ2A, PLXNB1, CDK5RAP3, RBM25, RAB4B, WDR45, INPPL1, RPGR, TSEN2, WDR55, NICN1, NPEPL1, PLD2, FLAD1, TRPT1, NAGK, EWSR1, RBM3, FMR1, SIRT7, ARL16, TRMT13, COL1A1, TPP2, HAGHL, TPCN1, MICALL2, AACS, GLA

Column: ADVS-11-2309588-s004.xlsx-Table_S10-gene
Genes (24): CFB, FBXL6, BBS2, NT5C, EWSR1, ZFYVE19, TTC31, CDK5RAP3, CUL7, QTRT1, CENPT, DDX39B, ACAA1, PTPRS, NECAB3, DDB2, RBM25, CIAO1, METTL17, SCRN2, AP1G2, ZSCAN25, ATG16L2, CPNE1
